Paper: PMC13581518
Source: Rummagene, which extracts columns of genes from supplementary tables. Genes are given as human symbols even where the study used another organism, and not in the table's order.

Column: v1.xml-Table_6-Gene
Genes (10): AFP, AKT1, CTNNB1, GPC3, IGF2, MYC, NFE2L2, TP53, VEGFA, YAP1
